Source: Rummagene, which extracts columns of genes from supplementary tables. Genes are given as human symbols even where the study used another organism, and not in the table's order.

Genes (8): CALCR, CASR, FGF23, PTH1R, SPP1, STC1, TRAFD1, VDR
Column: 13353_2018_Article_449.nxml--Gene; 13353_2018_449_MOESM1_ESM.xlsx-Gene_details_and_primers-Manuscript_Title
Caption: The association analysis between the SNPs and serum parameters are summarized in Table **3**  Association of candidate gene SNPs with serum parameters of P metabolism in the tested German Landrace populationCALCRInorganic phosphate (mg/dl)Calcium (mg/dl)Ca/P ratioAlkaline phosphatase (U/l)CASRFGF23PTH1RSPP1STC1TRAFD1VDR

Paper: PMC6061000
